Paper: PMC83843
Source: Rummagene, which extracts columns of genes from supplementary tables. Genes are given as human symbols even where the study used another organism, and not in the table's order.

Column: AR-4-2-134.nxml--Exosome_component
Genes (6): EXOSC10, EXOSC2, EXOSC4, EXOSC5, EXOSC7, EXOSC9
